Paper: PMC8808068
Gene lists read by software from the paper's tables and supplementary files (Rummagene). Names were converted to human gene symbols, whatever the organism studied; row order is not kept.

Column: mmc3.xlsx-Gene_expression-Unnamed_4; mmc3.xlsx-Gene_expression-Unnamed_8
Caption: Supplemental Table S2
Genes (11): FUT9 GFUS FUT8 FPGT POFUT3 FUT4 FUT7 FUT1 GMDS FUT2 FUT3
